Paper: PMC10344490
Source: Rummagene, which extracts columns of genes from supplementary tables. Genes are given as human symbols even where the study used another organism, and not in the table's order.

Column: cm9-136-1719-s001.docx-1-Name_
Caption: SUPPLEMENTARY MATERIAL
Genes (5): CD34 GAPDH SCARB1 VEGFA YTHDF1
